Paper: PMC9872387
Source: Rummagene, which extracts columns of genes from supplementary tables. Genes are given as human symbols even where the study used another organism, and not in the table's order.

Column: 13045_2023_Article_1398.nxml--Protein_degradation_regulator
Caption: cancer cells are still “undruggable” due to the lack of targeted small molecule or E**3**  Representative PROTACs under clinical evaluationARERBTKBRD9BCL-XLSTAT3IRAK4RAS GTPase
Genes (31): IL17RB, FBXO15, USP10, USP51, USP28, STUB1, SIAH2, USP22, UCHL1, MDM2, RNF44, USP14, MARCHF8, USP3, USP15, AMFR, TRIM28, USP2, FBXW7, FBXO32, CBLB, USP20, RNF144A, FBXO21, USP17L2, USP1, SIAH1, USP29, USP7, USP39, USP24

Column: 13045_2023_Article_1398.nxml--Substrate
Caption: cancer cells are still “undruggable” due to the lack of targeted small molecule or E**3**  Representative PROTACs under clinical evaluationARERBTKBRD9BCL-XLSTAT3IRAK4RAS GTPase
Genes (21): MCL1, YAP1, BRAF, MAST1, STAT1, KEAP1, CHEK1, CDC25A, CHEK2, PLK1, EGFR, TRDMT1, MSH2, CFLAR, MORC2, MDC1, BRCA1, HOXB13, SETD2, PRKDC, ZEB1

Column: 13045_2023_Article_1398.nxml--Target
Caption: cancer cells are still “undruggable” due to the lack of targeted small molecule or E**3**  Representative PROTACs under clinical evaluationARERBTKBRD9BCL-XLSTAT3IRAK4RAS GTPase
Genes (5): IL17RB, CBLB, USP1, MDM2, UCHL3

Column: 13045_2023_Article_1398.nxml--Targets
Caption: cancer cells are still “undruggable” due to the lack of targeted small molecule or E**3**  Representative PROTACs under clinical evaluationARERBTKBRD9BCL-XLSTAT3IRAK4RAS GTPase
Genes (5): AR, BTK, BRD9, STAT3, IRAK4
